Source: Rummagene, which extracts columns of genes from supplementary tables. Genes are given as human symbols even where the study used another organism, and not in the table's order.

Genes (7): PCSK9, GPR151, ANGPTL3, APOC3, ANGPTL4, PDE3B, NPC1L1
Column: v1.xml-Table_3-Gene

Paper: PMC7765739
